Source: Rummagene, which extracts columns of genes from supplementary tables. Genes are given as human symbols even where the study used another organism, and not in the table's order.

Genes (6): FBN1 FN1 HGF MMP9 THBS1 VCAN
Column: Table_4.XLSX-P_0_05-Table_S3_Co-occurrence_and_mutual_exclusivity_between_target_genes_and_187_genes_from_10_pathways
Caption: exhibited co-occurrence with the key genes in these pathways and no significant mutual exclusivity (**Supplementary Table S4**)  Click here for additional data file

Genes (60): ACVR2A AKT2 AMER1 APC ARAF ATM BRAF CBL CDK6 CHEK2 CNTN6 CRB2 CREBBP CSNK1D CSNK1E CUL1 CUL3 DCHS1 DCHS2 DNER EP300 ERBB3 FAT1 FAT3 FAT4 FBN1 FBXW7 FGFR4 FN1 IGF1R KDM5A LATS1 LATS2 MGA MMP9 MOB1B MTOR NCOR1 NCOR2 NF1 NOTCH1 NOTCH2 NOTCH3 NOTCH4 PDGFRB PIK3CB PLXNB1 RICTOR RPTOR SMAD3 SPEN STK4 TAOK1 TAOK2 TAOK3 TEAD2 TGFBR2 THBS2 VCAN WWC1
Column: Table_4.XLSX-P_0_05-Unnamed_1
Caption: exhibited co-occurrence with the key genes in these pathways and no significant mutual exclusivity (**Supplementary Table S4**)  Click here for additional data file

Genes (30): AFP AGT AIF1 APOB ATP2B2 CACNA1G CHGA CRP ERBB2 F2 FBN1 FN1 GDNF GPR31 IGF2 IL1B KNG1 MMP9 MUC5B MYL9 OGN PAX3 PI3 POMC PSCA SLC1A2 SPAG17 SV2B TLR2 VCAN
Column: Table_2.XLSX-Sheet1-Table_S2_Hub_genes_selection_using_12_algorithms_by_cytohubba
Caption: were identified by cytohubba in Cytoscape. Thirty hub genes were selected using 12 algorithms (**Supplementary Table S2**)  Click here for additional data file

Genes (30): AFP AGT AIF1 APOB ATP2B2 CACNA1G CDKN2A CHGA CRP ERBB2 F2 FBN1 FN1 GPR31 HGF IGF2 IL1B KNG1 MMP9 MUC5B OGN PAX3 PI3 PSCA SLC1A2 SPAG17 SV2B THBS1 TLR2 VCAN
Column: Table_2.XLSX-Sheet1-Unnamed_3
Caption: were identified by cytohubba in Cytoscape. Thirty hub genes were selected using 12 algorithms (**Supplementary Table S2**)  Click here for additional data file

Genes (30): AFP AGT AHSG APOA1 APOA2 APOB CP CRP ERBB2 F2 FBN1 FGG FN1 HGF HP IGF2 IL1B ITIH2 KNG1 MMP9 SERPINA1 SERPINC1 SERPINE1 SPP1 TF THBS1 TLR2 TTR VCAN VTN
Column: Table_2.XLSX-Sheet1-Unnamed_6; Table_2.XLSX-Sheet1-Unnamed_30
Caption: were identified by cytohubba in Cytoscape. Thirty hub genes were selected using 12 algorithms (**Supplementary Table S2**)  Click here for additional data file

Genes (30): ADAMTS12 ADAMTS16 ADAMTS18 AMBN CHI3L1 COL16A1 FLG FPR3 FZD10 GPD1L HBD HMGCS2 INSM1 KRT34 KRT6B KRT81 LEFTY1 LY6G6D NPBWR1 NPY1R NPY5R NRN1 NTM P2RY6 PAX4 RBP1 RFX6 SFRP5 SOAT2 SYNDIG1
Column: Table_2.XLSX-Sheet1-Unnamed_9
Caption: were identified by cytohubba in Cytoscape. Thirty hub genes were selected using 12 algorithms (**Supplementary Table S2**)  Click here for additional data file

Genes (30): AFP AGT AHSG APOA1 APOA2 APOB CP CRP ERBB2 F2 FBN1 FGG FN1 HGF HP IGF2 IL1B ITIH2 KNG1 MMP9 POMC SERPINA1 SERPINC1 SERPINE1 SPP1 TF THBS1 TTR VCAN VTN
Column: Table_2.XLSX-Sheet1-Unnamed_12
Caption: were identified by cytohubba in Cytoscape. Thirty hub genes were selected using 12 algorithms (**Supplementary Table S2**)  Click here for additional data file

Genes (30): AHSG AMBN APOA1 APOA2 CCN1 CNR1 CP FBN1 FGG FPR3 GPR31 ITIH2 ITIH3 KISS1 NPBWR1 NPY1R NPY5R P2RY6 PAH PLAT PTGER3 SERPINA1 SERPINA6 SERPINC1 SERPINE1 SERPINF2 SERPING1 TF TTR VTN
Column: Table_2.XLSX-Sheet1-Unnamed_15
Caption: were identified by cytohubba in Cytoscape. Thirty hub genes were selected using 12 algorithms (**Supplementary Table S2**)  Click here for additional data file

Genes (30): AFP AGT AHSG APOA1 APOA2 APOB CASR CP CRP EDNRB F2 FFAR2 FGG HP IGF2 ITIH2 KISS1 KNG1 PLAT SERPINA1 SERPINC1 SERPINE1 SERPINF2 SERPING1 SPP1 TACR1 TF THBS1 TTR VTN
Column: Table_2.XLSX-Sheet1-Unnamed_18
Caption: were identified by cytohubba in Cytoscape. Thirty hub genes were selected using 12 algorithms (**Supplementary Table S2**)  Click here for additional data file

Genes (30): AFP AGT AHSG APOA1 APOA2 APOB CCN1 CP CRP F2 FBN1 FGG FN1 HGF HP IGF2 IL1B ITIH2 KNG1 MMP9 POMC SERPINA1 SERPINC1 SERPINE1 SPP1 TF THBS1 TTR VCAN VTN
Column: Table_2.XLSX-Sheet1-Unnamed_21
Caption: were identified by cytohubba in Cytoscape. Thirty hub genes were selected using 12 algorithms (**Supplementary Table S2**)  Click here for additional data file

Genes (30): AFP AGT AHSG AMBN APOA1 APOA2 APOB CCN1 CP CRP F2 FBN1 FGG FN1 HGF HP IGF2 ITIH2 KNG1 SERPINA1 SERPINC1 SERPINE1 SERPINF2 SERPING1 SPP1 TF THBS1 TTR VCAN VTN
Column: Table_2.XLSX-Sheet1-Unnamed_24
Caption: were identified by cytohubba in Cytoscape. Thirty hub genes were selected using 12 algorithms (**Supplementary Table S2**)  Click here for additional data file

Genes (30): AFP AGT AHSG APOA1 APOA2 APOB CCN1 CP CRP F2 FBN1 FGG FN1 HGF HP IGF2 IL1B ITIH2 KNG1 MMP9 SERPINA1 SERPINC1 SERPINE1 SPP1 TF THBS1 TLR2 TTR VCAN VTN
Column: Table_2.XLSX-Sheet1-Unnamed_27
Caption: were identified by cytohubba in Cytoscape. Thirty hub genes were selected using 12 algorithms (**Supplementary Table S2**)  Click here for additional data file

Genes (30): AFP AGT AHSG APOB CACNA1G CACNB2 CRP ERBB2 F2 FBN1 FN1 GDNF GPR31 IGF2 IL1B ITIH3 KNG1 MMP9 PAH PAX3 PI3 POMC SLC1A2 SPAG17 SPP1 SV2B THBS1 TLR2 VCAN VTN
Column: Table_2.XLSX-Sheet1-Unnamed_33
Caption: were identified by cytohubba in Cytoscape. Thirty hub genes were selected using 12 algorithms (**Supplementary Table S2**)  Click here for additional data file

Genes (328): A2ML1 AADACL3 ABAT ADAM19 ADAMTS12 ADAMTS16 ADAMTS18 ADAMTS4 ADGRA2 AFP AGT AGXT AHSG AKT3 ALPP AMBN AOX1 APBB1IP APCDD1L APIP APOA1 APOA2 APOB AQP1 ARHGAP6 ARMCX1 ARMCX2 ASGR2 ASTN1 ATOH1 ATP2B2 ATP2B3 ATP6V0A4 B3GALT1 B3GNT6 BASP1 BCAS1 BEX1 BEX4 BMP10 BRINP3 CACNA1G CACNB2 CALN1 CASR CCDC178 CCN1 CCN6 CDH10 CHGA CHI3L1 CHI3L2 CHODL CHST13 CHST5 CLDN19 CLEC2L CLSTN2 CNPY1 CNR1 CNTNAP4 COL16A1 COL2A1 COL4A3 COL4A4 COL4A6 COL8A1 CP CPNE4 CRIPTO CRP CSMD3 CST5 CST6 CXCL14 CYP24A1 DACH2 DAND5 DEUP1 DIO3 DIPK1C DLGAP1 DMRTB1 DNAH12 DNAJC12 DOCK10 DOK6 DRGX DSC1 DSEL DTNA DYSF EDNRB EFEMP1 EFS EMILIN1 EMILIN3 ERBB2 ESM1 EVX2 EXOC3L1 F2 FABP2 FAM110B FAM163A FBLN2 FBN1 FFAR2 FGF20 FGF21 FGFR2 FGG FILIP1L FLG FN1 FOXG1 FOXR1 FPR3 FXYD4 GABRB2 GALNT17 GALNT8 GBGT1 GDNF GJB6 GLDC GPD1L GREM1 GRIK3 GRIN3A GSDMA HAPLN4 HEG1 HELT HEPACAM2 HGF HP HSD3B1 HYDIN ID1 IGF2 IL1A IL1B ILDR2 INHBA INSM1 ITGA4 ITIH2 ITIH3 IVL IZUMO3 KBTBD12 KCNB1 KCNJ16 KCNJ2 KISS1 KLB KNG1 KRT34 KRT6B KRT81 LCP1 LGI2 LHX8 LHX9 LIN28A LIX1 LRRC3B LRRN1 LRRN3 LY6G6D MAB21L1 MAMDC2 MAPK4 MATK MEIOB MEP1B MGAM2 MMP9 MS4A14 MS4A7 MSR1 MUC5B MYL7 MYL9 MYO18B NALF1 NCF2 NELL2 NETO1 NEUROG3 NKAIN2 NKAIN4 NLRP7 NPBWR1 NPPB NPY1R NR1H4 NRIP3 NRK NRN1 NUPR1 OBP2B ODAPH OGN OLR1 OR8U1 OSR1 P2RY6 PAH PASD1 PAX1 PAX3 PAX4 PAX7 PCDHB5 PDCD1LG2 PDHX PEG3 PHF24 PI3 PIPOX PLAAT5 PLAT PNLDC1 POMC POPDC3 POTED PPEF1 PPP1R3A PPP2R3A PRAC1 PRR9 PSCA PSG11 PSG2 PTGER3 PXDN RAB40A RBP1 RCOR2 RFX6 RGS4 RHOXF2 RHOXF2B RNF150 RNF182 RNF212 ROBO4 RPH3A RUNX1T1 S100A9 SCN4A SCUBE1 SECTM1 SERPINA1 SERPINA6 SERPINC1 SERPINE1 SERPINF2 SERPING1 SFRP5 SHROOM4 SIRPG SLAMF7 SLC16A12 SLC1A2 SLC2A14 SLC7A10 SOAT2 SORCS2 SOX11 SOX14 SP8 SPAG17 SPDEF SPDYC SPOCK1 SPOCK2 SPP1 ST3GAL4 STARD8 STMN3 SUSD3 SV2C SYNDIG1 SYT10 SYT16 TACR1 TDRD12 TDRD9 TEKT2 TF TFEC TFF1 TGM2 TGM5 THBS1 TLR2 TMEM119 TMEM132E TMEM151A TMEM156 TMEM200A TMEM200C TMEM40 TMIGD1 TMPRSS11E TNNT3 TRHDE TRIM51G TRIML2 TRPM3 TSC22D3 TSHZ3 TSPAN2 TSPYL6 TTR UNC93A UPK1A UPK2 UTRN VCAN VTN VWA5B1 WDR11 ZIC3 ZNF536
Column: Table_1.XLSX-DEG-5FU-Table_S1_Differential_genes_between_sensitive_and_drug-resistant_cells_of_5-Fluorouraci
Caption: revealed 328 and 84 differentially expressed genes, respectively (16 duplicate genes) (Figures 2A,B and **Supplementary Table S1**)  Click here for additional data file

Genes (85): AIF1 AKAP4 ALOX15B ANKRD34C ATP6V0A4 AXDND1 C5orf58 C6orf118 CACNA1E CDKN2A CPA6 CSH2 CST1 CXCL9 DEUP1 DMRTB1 ENTHD1 FABP4 FCGR3B FOXR1 FPR3 FTHL17 FZD10 GPR31 GPX5 GRAP2 HBB HBD HGF HMCN2 HMGCS2 HOXB1 HYDIN ID1 IGFL3 LEFTY1 LHFPL3 LRMDA MAGEB1 MEIOSIN MROH2A MST1 MT1A MUC2 NLRP7 NOTCH4 NOX1 NPY1R NPY5R NTM OR7A5 OR7C1 PAGE1 PAGE2 PAGE2B PAGE4 PASD1 PDGFC PIGR PIPOX PLA2G2A POU3F1 PPDPFL PSG11 PSG2 REC114 RGS8 RXFP1 SCUBE1 SLC28A2 SMC1B SMIM21 SOCS2 SULT1C2 SULT1C4 SV2B SVOP TAGLN TEKT2 TMEM213 UNC5CL VTN WAS WNT16 ZNF831
Column: Table_1.XLSX-DEG-Ox-Table_S1_Differential_genes_between_sensitive_and_drug-resistant_cells_of_Oxaliplatin
Caption: revealed 328 and 84 differentially expressed genes, respectively (16 duplicate genes) (Figures 2A,B and **Supplementary Table S1**)  Click here for additional data file

Paper: PMC7461879
